Paper: PMC9404506
Source: Rummagene, which extracts columns of genes from supplementary tables. Genes are given as human symbols even where the study used another organism, and not in the table's order.

Column: fcell-10-941356.nxml--Eraser_name
Caption: Palazzo et al., 2016. Next, we will provide an outline of these ADP-ribose erasers (**Table 2**)  Summary of ADP-ribosylation erasersPARGTARG1MacroD1MacroD2ARH1ARH3NUDT9NUDT16ENPP1
Genes (5): ADPRS ENPP1 NUDT16 NUDT9 PARG
